Gene lists read by software from the paper's tables and supplementary files (Rummagene). Names were converted to human gene symbols, whatever the organism studied; row order is not kept.

Genes (12): AKT1, E2F1, ERBB2, ETS2, FOS, JUN, MAP2K1, MET, MYC, NFKB1, RAF1, SYK
Column: cancers-14-02644.nxml--Symbol
Caption: cells treated for 4 and 12 h with CPS (50 μM) or vehicle (DMSO) (**Table 1**)  Transcriptional factors, oncogenes and signaling molecule gene expression in CPS (50 μM)-treated 5637, T24 and A498 cellsA4984 hNF-kB1NF-kBIAE2F1ETS2FOSJUNMYCAKTERBB2RAF1METMAPKK1PI3KSYK

Paper: PMC9179445
